Paper: PMC11457990
Source: Rummagene, which extracts columns of genes from supplementary tables. Genes are given as human symbols even where the study used another organism, and not in the table's order.

Column: pone.0311594.s001.docx-0-Top_10_genes_ranked_by_MCC
Genes (10): FN1, MMP2, COL4A2, ITGA5, TGFBI, LAMC2, COL5A1, COL1A1, COL4A1, THBS1

Column: pone.0311594.s001.docx-0-Top_10_genes_ranked_by_MNC
Genes (10): COL5A1, MMP2, ITGA5, FN1, COL4A2, SERPINE1, CDH2, COL4A1, THBS1, COL1A1

Column: pone.0311594.s001.docx-0-Top_10_genes_ranked_by_DEGREE
Genes (10): COL4A1, ITGA5, COL4A2, COL5A1, VCAN, THBS1, MMP2, SERPINE1, FN1, COL1A1
